Gene lists read by software from the paper's tables and supplementary files (Rummagene). Names were converted to human gene symbols, whatever the organism studied; row order is not kept.

Genes (20): AMT, ARAP1, CDKAL1, CDKN2B, DNLZ, ELP1, FOXA2, GIPR, GLS2, GRB10, IGF2BP2, KL, P2RX2, PCSK1, PDX1, PPP1R3B, RREB1, TOP1, WARS1, ZBED3
Column: NIHMS49338-supplement-2.xls-ST2a_FG_full_results-Unnamed_4
Caption: genotyped on the Metabochip array (Supplementary Fig. 2). All study characteristics are shown in **Supplementary Table 1**

Genes (12): ARL15, FTO, GRB14, HIP1, IRS1, LYPLAL1, MAP3K19, PEPD, PPP1R3B, RSPO3, TCF7L2, TET2
Column: NIHMS49338-supplement-2.xls-ST2b_FI_full_results-Unnamed_4
Caption: genotyped on the Metabochip array (Supplementary Fig. 2). All study characteristics are shown in **Supplementary Table 1**

Genes (11): ARL15, BLTP3A, FAM13A, GRB14, IRS1, LYPLAL1, PDGFC, PEPD, PPARG, PPP1R3B, TET2
Column: NIHMS49338-supplement-2.xls-ST2c_BMIadjFI_full_results-Unnamed_4
Caption: genotyped on the Metabochip array (Supplementary Fig. 2). All study characteristics are shown in **Supplementary Table 1**

Genes (27): ABCB11, ADCY5, ADRA2A, ANK1, ARAP1, ATP11A, CRY2, FADS1, FN3K, G6PC2, GCK, GCKR, GIPR, GLIS3, HFE, IGF1, LARP6, MADD, MTNR1B, PCSK1, PROX1, SGSM2, SLC2A2, SLC30A8, SPTA1, TCF7L2, TMPRSS6
Column: NIHMS49338-supplement-2.xls-ST2e_known_loci_full_results-Unnamed_8
Caption: genotyped on the Metabochip array (Supplementary Fig. 2). All study characteristics are shown in **Supplementary Table 1**

Genes (144): ABCB11, ACP2, ACTL6B, ADCY5, AEBP1, AGBL2, AGBL5, AMT, ARAP1, ARFGAP2, ARG1, BABAM2, C1QTNF4, C2CD4A, C2CD4B, CAMK2B, CARD9, CCDC121, CDKAL1, CDX2, CELF1, CERS6, CRY2, CSTPP1, DAGLA, DDB2, DDC, DGKB, DHRS9, DMPK, DMWD, DNAJC5G, DNLZ, DPYSL5, EIF2B4, EIF5A2, EMILIN1, ENTR1, EPO, FADS1, FADS2, FADS3, FAT3, FBXO38, FBXO46, FCHSD2, FEN1, FNDC4, FOXA2, FOXA3, FOXN3, G6PC2, GCK, GCKR, GIGYF1, GIPR, GLIS3, GNB2, GPN1, GPSM1, GRB10, GTF3C2, HKDC1, IFT172, IGF2BP2, KBTBD4, KL, KRTCAP3, LARGE2, LRRK2, MADD, MAPK8IP1, MAPRE3, MPV17, MRPL33, MTCH2, MTNR1B, MYBPC3, MYL7, MYRF, NDUFS3, NICN1, NOSTRIN, NR1H3, NRBP1, OR4C45, OR4X1, PACSIN3, PCSK1, PDE2A, PDX1, PEX16, PHF21A, PLCG1, PMPCA, POLD2, POLM, POP7, PPM1G, PROX1, PTPMT1, QPCTL, RAB3IL1, RBKS, RGS17, RHOA, RREB1, RSPH6A, SLC25A47, SLC2A2, SLC30A3, SLC30A8, SLC35C1, SLC4A1AP, SMCO4, SNAPC4, SNRPD2, SNX17, SPATA31H1, SPC25, SPI1, SSR1, STARD10, STBD1, STEAP2, SUPT7L, SUPV3L1, TCF7L2, TCTA, TFR2, TMEM214, TMEM258, TNIK, TRIM54, UCN, VPS13C, WARS1, WDR25, YKT6, ZAN, ZBED3, ZHX3, ZNF512, ZNF513
Column: NIHMS49338-supplement-2.xls-ST3a_FG_GeneBased_results-Gene
Caption: genotyped on the Metabochip array (Supplementary Fig. 2). All study characteristics are shown in **Supplementary Table 1**

Genes (48): AGPAT1, ANKS1A, ARL15, ATF6B, CCDC121, CCDC92, CEBPG, COBLL1, CTSB, DNAH10, DNMT3A, EGFL8, FAM13A, FDFT1, FKBPL, FLRT1, FNDC4, GCKR, GPN1, GRB14, IFT172, IGF1, ITIH1, ITIH3, ITIH4, KRTCAP3, MRPL33, NEIL2, PDGFC, PEPD, POM121C, PPARD, PPARG, PPT2, PRRT1, PTEN, RBKS, RNF5, RPL10A, RSPO3, SLC4A1AP, SPATA31H1, SUPT7L, SYN2, TET2, TNXB, ZNF512, ZNF664
Column: NIHMS49338-supplement-2.xls-ST3b_BMIadjFI_GeneBased_results-Gene
Caption: genotyped on the Metabochip array (Supplementary Fig. 2). All study characteristics are shown in **Supplementary Table 1**

Genes (25): ADCY5, C2CD4A, CAMK2B, CLPB, CRHR1, EML2, ERAP2, FBXO46, GCK, GIPR, HKDC1, IGF2BP2, LNPEP, MAPT, MRPL33, MYL7, QPCTL, RBKS, SLC4A1AP, SNRPD2, SPPL2C, SUPV3L1, TCF7L2, VPS13C, YKT6
Column: NIHMS49338-supplement-2.xls-ST3c_2hGlu_GeneBased_results-Gene
Caption: genotyped on the Metabochip array (Supplementary Fig. 2). All study characteristics are shown in **Supplementary Table 1**

Genes (16): ADCY5, ADRA2A, CRY2, FADS1, G6PC2, GCK, GCKR, GIPR, GLIS3, IGF1, MADD, MTNR1B, PROX1, SLC2A2, SLC30A8, TCF7L2
Column: NIHMS49338-supplement-2.xls-ST-4_Finemapping_Table-Closest_genes_s
Caption: genotyped on the Metabochip array (Supplementary Fig. 2). All study characteristics are shown in **Supplementary Table 1**

Genes (36): ADCY5, ADRA2A, AGMO, ARAP1, CDKAL1, CDKN2A, CTNNAL1, FEN1, FOXA2, G6PC2, GCK, GCKR, GIPR, GLIS3, GLS2, GRB10, IGF2BP2, KL, LHX3, LPIN3, MAPK8IP1, MTNR1B, NR1H3, P2RX2, PCSK1, PDX1, PPP1R3B, PRKAR2A, PROX1, RREB1, SLC25A47, SLC2A2, SLC30A8, TCF7L2, VPS13C, ZBED3
Column: NIHMS49338-supplement-2.xls-ST-5a_GRAIL_FG_GW_SNPs-CANDIDATE_GENE_S
Caption: genotyped on the Metabochip array (Supplementary Fig. 2). All study characteristics are shown in **Supplementary Table 1**

Genes (17): ACMSD, ANKRD55, ARL15, COBLL1, FAM13A, NCF1, NUP37, PDGFC, PEPD, PPARD, PPARG, PPP1R3B, RSPO3, SLC30A10, SLC30A3, TCF7L2, TET2
Column: NIHMS49338-supplement-2.xls-ST-5b_GRAIL_FI_GW_SNPs-CANDIDATE_GENE_S
Caption: genotyped on the Metabochip array (Supplementary Fig. 2). All study characteristics are shown in **Supplementary Table 1**

Genes (9): ADCY5, GCK, GCKR, GIPR, IGF2BP2, LNPEP, TCF7L2, TNKS, VPS13C
Column: NIHMS49338-supplement-2.xls-ST-5c_GRAIL_2hGlu_GW_SNPs-CANDIDATE_GENE_S
Caption: genotyped on the Metabochip array (Supplementary Fig. 2). All study characteristics are shown in **Supplementary Table 1**

Genes (196): ABCG5, ABO, ACD, ACMSD, ACSL1, ADGRG7, ADRA1B, AGK, AGRP, AMH, AMIGO1, ANKFN1, ANKH, ANKRD55, APOE, ARPP21, ARSB, ASCC2, BABAM2, BAG3, BCL2, BCL6, CACNA1C, CCDC88C, CDC123, CDC42SE2, CDH20, CIB4, CNTNAP2, CPE, CPEB2, CPNE3, CRYBA1, CUL3, CUZD1, CXCL12, CXXC4, DCDC2, DIO2, DIS3L2, DOCK1, DPYS, DYSF, ENPP1, ENSA, ESRP1, ESRRB, EXT1, FAAH, FAXC, FCSK, FMN2, FNDC3B, FOXI1, FOXN3, FRMD4A, FRS2, GAD2, GATA5, GDF1, GLP1R, GNAS, GTPBP10, GYPB, HECW2, HIC2, HIVEP2, HKDC1, HRH3, HRH4, HS3ST4, HSPG2, HTR3B, HTR4, IGF1R, INHBE, INS, IRS2, ISL2, ITGA1, ITSN1, JAZF1, JUP, KANK1, KATNAL1, KCNMA1, KCNQ1, KDR, KIF3A, KRTAP10-4, LINGO1, LIPC, LPP, LRIG1, LRP1B, LSM6, MACF1, MAGI1, MAP1B, MAP2K6, METTL26, MINPP1, MKI67, MMP13, MOSPD3, MTCL3, MYH15, MYO5C, NDUFAF6, NEFM, NFKB1, NKAIN2, NKX6-3, NLRC5, NOCT, NOTCH2, NPC1, NRN1, NTF3, OAT, OGFRL1, OPCML, OR4X1, OR52K1, OR5D18, OTOR, PANX1, PATZ1, PCK1, PCSK5, PDE4B, PDE6C, PDSS1, PHKB, PLEKHA5, PLIN2, PMEPA1, PNLIPRP2, POPDC3, PPIP5K2, PPP1R3C, PRAG1, PRKAR2B, PTGFRN, PTPN11, RAD18, RARB, RARS1, RASGRF2, RBM47, RBMS1, RFX6, RGS17, RGS6, RIMS2, RNF34, RNF6, RPS15A, RUNX1T1, SARAF, SC5D, SESTD1, SHROOM3, SKAP1, SLC12A8, SLC22A5, SLC23A1, SLC2A1, SLC30A10, SMCO4, SPRY4, SRRM4, SUFU, SYNGAP1, TAF1C, TMEM200A, TMPO, TP63, TRIM59, TRPC7, TRPM3, TRPS1, TUSC1, UBE3C, UNC79, UPK3A, UROD, USP3, VIPR2, VPS35L, WFS1, WIZ, ZBTB38, ZC3H13, ZFAND3, ZFP36L2
Column: NIHMS49338-supplement-2.xls-ST-6a_GRAIL_FG_Query_SNPs-CANDIDATE_GENE_S
Caption: genotyped on the Metabochip array (Supplementary Fig. 2). All study characteristics are shown in **Supplementary Table 1**

Genes (142): ADAMTS3, ADCY5, ADCYAP1, ADGRG6, ADH6, AGER, AGTR1, AK5, AKT2, AMY1A, ANO3, ARHGAP31, B3GALT5, BAZ2A, BCL2, BTNL2, CA5A, CBLN4, CCDC92, CCND1, CCNL1, CD36, CD44, CEP68, CITED2, CPEB2, CREB5, CSMD1, CTNND2, CTPS1, CTSB, CWC25, CYP4V2, DNMT3A, DUSP15, EBF1, EPN3, ETAA1, ETNK1, FANCL, FHIT, FKBP7, FN1, GCG, GLIS3, GPN1, GPR42, GRB10, GRM4, GRM7, GTF2A1L, GUCY1A1, GYPA, GYS2, HFM1, HMGA2, HMGCLL1, HNF1A, HOXA6, HSD3B2, IL12A, IMPDH2, INSR, ITGA1, ITIH4, ITPR2, KDR, KHK, KIRREL3, KLF12, KLRG2, L3MBTL3, LAMA5, LCA5, LIN28B, LPA, MACF1, MACROD1, MAPKAPK5, MEF2C, MEOX2, MERTK, MMP23B, MPP7, MTOR, MTTP, MYO7A, N4BP2L1, NAALADL1, NISCH, NKD1, NMBR, NPAS2, NRXN3, OTUD4, PAPPA, PAPPA2, PCDH17, PDE3A, PIGC, PIK3R1, PLA2G6, PLCG1, POMC, PPARD, PPFIA2, PRSS58, PTEN, PTH1R, PTPN12, RBFOX1, RBP3, RFLNA, RGS17, RNF20, SAE1, SHB, SHBG, SHROOM3, SLC28A3, SLC35G5, SMARCC1, SMARCC2, SNAPC2, SNRNP35, SPAG17, SPATA31H1, SPRY2, SREBF1, TBX15, TRIM8, TRMT9B, TRPS1, TSGA13, TTC1, UBE2E2, UNC5D, VGLL4, ZMIZ1, ZNF169, ZNF510, ZNF536
Column: NIHMS49338-supplement-2.xls-ST-6b_GRAIL_FI_Query_SNPs-CANDIDATE_GENE_S
Caption: genotyped on the Metabochip array (Supplementary Fig. 2). All study characteristics are shown in **Supplementary Table 1**

Genes (82): ABCA13, ABCC8, ABI2, ABO, ACBD4, ADAMTS16, ADGRB3, ADGRD1, ANK3, ARPC2, ASB1, ASB3, AUTS2, BCL3, BPIFB1, BPNT2, CALCR, CASP3, CD69, CDC25B, CDKN2A, CELF1, CELF2, CHD9, COBLL1, CPNE3, CRHR1, DAPP1, DIS3, DLC1, DSCAML1, EEPD1, ENTREP1, ESPN, FOXO1, FOXQ1, FRMD4A, GJA1, GPR180, GRM1, GUCA2A, HHIPL2, HKDC1, HNF1A, HNF4A, HSPA13, IFNAR1, IGF1R, INTS6, JAZF1, KIRREL3, KLF4, LRRC10, MTSS1, NALCN, NELL1, NKX3-1, NRIP1, NSF, OGFRL1, PAPPA2, PARD3, PHOX2A, PIP5K1B, PPP1R14C, PVALB, RASIP1, REP15, RFLNA, RFX6, RIGI, RNF150, S100A11, SFMBT2, SYK, SYNGAP1, SYT6, TCERG1L, TPTE2, WNT2, YBX2, ZMAT3
Column: NIHMS49338-supplement-2.xls-ST-6c_GRAIL_2hGlu_Query_SNPs-CANDIDATE_GENE_S
Caption: genotyped on the Metabochip array (Supplementary Fig. 2). All study characteristics are shown in **Supplementary Table 1**

Paper: PMC3433394
